Gene lists read by software from the paper's tables and supplementary files (Rummagene). Names were converted to human gene symbols, whatever the organism studied; row order is not kept.

Genes (18): ALPL ANPEP ARHGDIB CD74 CXCL12 FCER1G GIMAP4 HCLS1 HLA-DPA1 IGF1R IGFBP4 LAPTM5 MMP13 MMP9 SERPINE1 SPP1 TAGLN TYROBP
Column: 12935_2021_2041_MOESM4_ESM.docx-0-Gene_Symbol
Caption: to the MCC scores of this network, the top ten highest-scored genes, including MMP9, CD7**4**  Additional file 4: Table S1. Detailed score information of hub genes through MCC algorithm

Genes (18): A2M ADH1B AKR1C3 COL10A1 CPE CRLF2 CYP1B1 DDAH1 GAS6 IL3RA IL9R LRRC17 LTBP2 PNMA2 PTX3 RB1 RNASE1 TM4SF1
Column: 12935_2021_2041_MOESM4_ESM.docx-0-Gene_Symbol_1
Caption: to the MCC scores of this network, the top ten highest-scored genes, including MMP9, CD7**4**  Additional file 4: Table S1. Detailed score information of hub genes through MCC algorithm

Paper: PMC8281696
